Paper: PMC3667191
Gene lists read by software from the paper's tables and supplementary files (Rummagene). Names were converted to human gene symbols, whatever the organism studied; row order is not kept.

Column: pone.0064497.s012.xls-SuppTable_10-Table_S10_List_of_31_genes_differentially_expressed_between_SFTs_with_high_mitotic_count_vs_SFTs_with_low_count
Caption: learning set (our series alone). We found 31 genes (FDR <15%) as differentially expressed (**Table S10**)  List of 31 genes differentially expressed between SFTs with high mitotic count vs. SFTs with low count. (XLS)  Click here for additional data file
Genes (30): SIRAL2 CENPA TTK CCNB2 CEP55 GRSF1 EPS8 CKS2 RRM2 TOP6BL SYT13 PBK MKI67 KIF11 BUB1 BIRC5 LRFN4 FANCI MELK KIF14 BUB1B TPX2 KIF2C DLGAP5 CDKN3 PRC1 UBE2G1 GTF2IRD1 FOXM1 AURKA

Column: pone.0064497.s010.xls-SuppTable_8-Table_S8_List_of_573_genes_differentially_expressed_between_meningeal_SFTs_vs_extra-meningeal_SFTs
Caption: anatomic location was not available. SAM identified 573 genes (FDR <5%) as differentially expressed (**Table S8**)  List of 573 genes differentially expressed between meningeal SFTs vs. extra-meningeal SFTs. (XLS)  Click here for additional data file
Genes (558): ACAP2 TRIT1 LGTN LRP1B SIGLEC6 ESM1 ITGB5 SLC25A20 HR ZNF280B APOC4 IQGAP2 IL13RA2 OR51E2 CYBB TPMT SEMA3G IRAG2 TSPAN8 ZEB2 SNTG2 RPL10A ECE1 HLA-DRA SGCA ESR1 DAZAP2 PDE7B ANK3 IL6 CALHM2 EIF5A2 IBSP SF3A1 WNT11 PURG RPL7A MYO7A HPD EGF GGA2 CSF2RB SYNM CTIF NIBAN1 SFXN3 GCFC2 HOXA11 LAIR1 POR SLC18A2 FYB1 TRAF3IP3 RPS6 POGLUT2 THUMPD1 PREP CDH13 ADPRH ALDH1A1 ERBIN GCSH PKP2 GNG5 KCNC4 TENM4 MYOC TAP1 RPS14 LIAS DDAH1 FZD4 CPA3 PIK3C2G UBA52 RPS9 MUC7 EIF2S2 SEMA3F SERPINA5 CCN5 ZSCAN5A MS4A4A CTNNBIP1 NME2 ATXN10 SOS2 CAMK2A PCTP PDE4B RPS20 NEDD4 TNFRSF10C INPP5D C6 AMPD2 UFC1 IFT140 NTAN1 HMX1 CD69 DLEC1 ECEL1 NDUFA7 PALM CTSG RPS10 PARD3 S100A13 ARFGEF2 RPL5 PGRMC2 ARHGAP25 RYR3 EIF3G ADCY7 RPL34 MGAM FGFR2 AOC3 CETN3 ADAMTS3 HOXA5 BRWD1 ASS1 DCAF6 PPT1 GLCE PCOLCE2 PLP1 RPL4 TREX1 MSN CLIP4 ABITRAM LCP1 CCDC92 MX2 HSPA1A HOXA9 MDFIC CD2 ARF1 ENPP4 MMP16 PIGN GNA13 KCNK1 PKD2 PPARA PLP2 IL1R2 LDLRAP1 GZMH MAPK10 MS4A2 CXCL9 WASF1 RPS3 COL6A2 GTF2F1 DLX4 TRAF3 SCN1B COBL FBLN5 RPS2 CH25H ANGPTL2 API5 MYEF2 TMEM100 MUTYH AVIL KLHL3 CREB5 TEX2 ANKS1B PLEK TSPO RPS5 GOSR2 GJA1 THADA MEGF9 ARHGAP22 AGPAT1 NAE1 ST6GALNAC2 ETFDH PLIN1 PRTN3 RPS12 DRC9 LRRC31 WDR19 NTRK2 CILP KIAA0930 FHIT IQSEC1 CCL13 GPD1 RPH3AL ARHGEF3 NFYB ACOT7 THYN1 F7 TCF7L2 POLH NME5 PRPH SNRPN SLC30A3 TRIM14 UBE2I HOXB9 OXTR PPP3CC PPP2R1B CIDEB TTC22 BLNK RSAD2 GATAD1 PPM1E CBS TES SLC1A6 ZNF331 SARDH OGDHL PHYHIP DDB2 IGSF3 USP53 PDGFRB CP NPRL3 AP1S2 MPC2 DIPK1A TMEFF1 ING2 TRIM8 ATP1B1 CST7 ARHGAP19 BEX3 FPR3 FAIM2 FAT2 LILRB2 MSRA HMGCS2 LGR5 CHD5 EHBP1 FBLN2 DCT RYR1 UBAP2L HOXA4 DHCR24 DMP1 WDR13 JAK3 FCGR2A ARHGAP15 SH3GL2 MFAP3L TDO2 ARL6IP5 MCC MSMO1 ITGAL RNF114 RPS29 ETNK1 NAT1 GAL3ST1 RPL18 PAX2 RPL6 SMC5 NCF4 WDR37 RGS13 DXO PDHA1 ACP1 CES2 KRR1 CFD KIT SLPI RRAD FOXK2 CPZ BMERB1 IGBP1 MSR1 FABP5 PFN2 CCNG1 RPS8 ZNF44 DNALI1 SMR3B COL15A1 DAP MRAS GAS2 MYO7B FRS2 TJP2 ANKRD6 LACTB2 FCGR1A CTSC P2RY6 FANCL CLIC5 TRMT9B LRP5 CD8A DMXL2 CXCL14 GZMK HOXD9 VAV1 SIX1 HOMER3 EDNRA DRAM1 DNAH9 ACVR1B IQCB1 TNPO1 C3AR1 NTRK3 CRIP1 MAGED4B ATP2C1 CASP1 PRRX1 ERG DOK3 SKAP1 SMPD2 LGALS2 RHBDF2 CFAP298 MALL FAM120A LMO4 DGUOK PTPRD BTK MAGEF1 CALCA AGBL5 COX7A1 A2M BZW1 JCHAIN TFPI2 GALNT1 ATP2B4 NONO NUP37 ZBTB7C LBP CCDC91 KRT17 PBX2 RAP1GAP C19orf53 FOLR2 PRODH2 TMEM176A RPS21 ZNF706 TANC2 ANXA4 TRPC4AP GGH SCGN MSX2 MAPRE3 TBX5 NPM3 ACOT13 ANGEL1 RARRES2 LTF ATG4A SPRY4 CORIN FABP4 PTGER4 SFRP1 SYNC PLS1 TGFA CDC14A NSA2 ADD2 CRYAB SMAD6 F13A1 B4GALT4 SAMSN1 NKRF ATP8A1 RPS6KB2 TLR8 RARG CTSS ARHGEF26 MLST8 VCAN ELN SLC35A3 AKT2 LIPG MYB SCIN RPSA TAL1 OLFML2B KCNN3 SCARB1 ARHGEF9 PAMR1 SLC37A1 ACSM3 NRG2 HOXA10 RHOBTB3 GPX4 MLPH OSTM1 CD82 FAS TAC3 AHCY THOP1 RASA1 GNAQ CD46 SNRPD3 KLHDC8A SECTM1 ACAP1 CETN2 EEF2 TRA ISG15 PSPH PTK7 PLEKHA5 ACAD8 HHAT IKZF1 SH3BGRL3 LRRC2 IRF7 ADAMTS1 IL32 WWC2 ADRB1 MAP1B DVL2 FOXD1 CACNA1A PES1 IDO1 TMEM243 TMEM135 STIL NELL1 EIF3L QTMAN RPLP0 USP12 TAF5L ST3GAL5 HSDL2 EIF4A1 PLEKHA6 GNLY SULT4A1 OXA1L SFN EPHA5 DPH5 TFPI SIVA1 PRMT2 ENAH TALDO1 B9D1 DPT GSR COQ2 SREBF2 CSPG4 CAMK2G PLAU IVNS1ABP IDI1 COL4A5 FANCA CBFB EIF3F TBC1D2B ADCY1 CDH4 SDK2 FAU ITGAM DIO3 ODC1 ZNF273 CUBN NPM1 GNG4 PEG3 GMPR CXCL10 RPS16 TLE1 GCA PHLDA3 ARNT2 DRC11 MYO5A ARHGEF6 CRIP2 KLF9 CCL8 PELO ECH1 AQP3 CYP7B1 PPP3CA PTPRC GLI2 CDC40 MRPL57 VAC14 HOXA3 PTBP1 HOXA1 DCLK2 JAKMIP2
